Paper: PMC11992743
Gene lists read by software from the paper's tables and supplementary files (Rummagene). Names were converted to human gene symbols, whatever the organism studied; row order is not kept.

Column: 13620_2025_Article_296.nxml-Table_2-Gene; 13620_2025_Article_296.nxml-Table_3-Gene
Genes (13): IL10, IL6, CR2, GPX1, IL17A, HMOX1, DEFB123, SCART1, CAT, ICAM1, SOD1, NQO1, IL13
